Paper: PMC11534336 (part 2 of 2)
Gene lists read by software from the paper's tables and supplementary files (Rummagene). Names were converted to human gene symbols, whatever the organism studied; row order is not kept.

Column: elife-95846-supp1.xlsx-TE_e_padj_0_05-Differential_translation_efficiency_in_eIF3eKD_only_significant_DTEGs_with_padjusted_0_05; elife-95846-supp1.xlsx-TE_e_padj_0_05-Unnamed_21
Genes (1170): R3HDM1 INTS4 ATP6V1D ALG1 MAPK6 TBPL1 SEC14L1 MOK MRPS9 RPL37 NOMO1 MUC16 QKI PDE6D IP6K1 EIF3F TBL1X DHX32 SLMAP SYVN1 HMGCR FYN TMBIM4 MKNK1 SLC25A25 PLTP MEAF6 B3GALT6 KCNK5 XYLT2 CD109 NDUFB11 EMC6 TRMU GLA FKBP10 DYM KIAA1549 HLA-C EFNA5 TMEM97 IFI30 FKBP15 KCTD3 CKAP4 LARP1 NCLN MRPL21 NR2C2AP HM13 PDIA4 CALM2 SEL1L OSBPL8 MAP3K7 COL4A2 TENM3 MSLN PPP2R2B HSP90B1 ECI1 ACP2 TMEM52B RPRD1A MRPL44 CNN3 ARL1 PSMB5 IKZF5 PRELID1 ZNHIT2 VGLL3 ANAPC5 BCL2L12 QSOX1 GBA1 JOSD1 ZNF623 JADE1 PSPH USF1 LMF2 HLA-E COL5A1 APP PSMD8 MIA3 PIGU HIF1AN DYNC1H1 EMC1 FKBP11 SLX9 TSPYL1 TALDO1 PTPA CES1 PAN3 TAF9 RAB23 TMEM126A POLR3G RNF41 DR1 DELE1 ZNF174 P4HA2 PPP6R3 GIGYF2 PLA2G15 ENOX2 RAB27B SLC1A4 ARHGEF12 IPO11 PBXIP1 MRPL51 CGGBP1 LSM14B RAB27A ZFYVE16 ALG3 ETV6 MOSPD1 TNIP1 KLHDC3 NVL NFE2L1 ENG PIGW METTL6 SUPT20H TNFRSF10A TNKS RLIM EEF1G ZRSR2 CRTAP GEMIN6 CPSF2 MRPS30 IVNS1ABP LMAN2L ARFIP2 FBXO21 MAP3K2 TTC17 FAM199X RPL11 PPP1R15A CWC15 RIPK2 MARCHF6 SSH1 RFT1 UBE2E1 SERPINE1 RSRP1 MRPL35 IST1 AGA ADGRE5 PPP1CC IFT46 GOLGB1 PIEZO1 USP53 RCBTB1 ECHS1 MAPDA INVS PPP1R2 RNF4 PTPRU NOC2L MCTP1 CPD MCTS1 GTF2A2 BTG1 ATPAF2 GPCPD1 BBX EEF2 STAG1 RCN1 ZNF146 INPP5K USP46 DNAJA3 SMC1A RWDD2B RPL13A MARF1 TMED10 PPTC7 SAP30L LUM ZNF672 UBE2D2 EIF2S2 CTSD TFPT CARD8 CNOT9 IBA57 GALR2 SURF6 PIGT RRBP1 ZCRB1 FAF1 SPOP TBC1D22B TRIM26 TIMP1 DCAF16 CLU PIGB MAPKAPK5 CYLD MUC1 KCTD6 DHX38 KLHL29 SNX1 GPC1 RARA ZFAND5 DDX55 GTF2I COL18A1 TRIQK GFOD2 ODC1 MRPL22 FLAD1 TNPO3 RPL17 ARL5A PRRC2A RIMKLB PRIMPOL CCDC107 MDM2 CEP104 CERT1 GPBP1 LIPA ABCC3 RNF10 SPR QSOX2 SLC4A11 POR MED18 KCNAB2 PPP3CB UBC DEXI ADAMTSL4 LAMC3 AGRN ING1 WARS2 GULP1 MRM3 EIF2A IFTAP LRRC61 TMEM160 STT3B DCLRE1A SPATS2 TMEM245 HLA-B NUP88 GABRA3 DDHD2 CEP128 PPP3CA FBF1 FAM91A1 SLC1A5 LRRFIP2 ENPP1 KMT5B TAOK3 DMPK MIMS1 BLTP3B CNOT7 DDIAS KTN1 SPAG7 DSP MRPS34 ATP13A1 MAN2B2 PRPF38A SOS1 TCP1 CREG1 ANAPC13 GNPTG BLCAP TAPBP CEP78 RAB1A GADD45GIP1 ZBED11 RAB21 CUL5 MAN2A2 ZC3H7B ELOA PXDN CHUK PLEKHA2 PPP2R5A PPP2CA AP1AR TTC5 MAP3K13 CCP110 ATF4 CCNI PHF10 SIAH2 SIN3B UBE3C ZFP36 ABLIM1 SNX5 GRB10 ZWINT HTRA1 CELSR1 MCU BCKDK RALGPS2 SGO1 RPS6KA5 HIPK1 PCYOX1 TPP1 MAPK9 ZCCHC3 UBXN11 TEAD1 CELSR3 RPL36A UHRF2 C1R RCOR1 SLC25A12 ENKD1 PREP ALKBH3 ITGB1BP1 STXBP5 EIPR1 RAD23B ITGA5 MTF2 EIF3L MAP3K20 MAP3K10 MYO1E RNF14 PLOD1 TIMM23 SALL4 TNFSF9 PABPC4L AGFG1 PSAP DPP8 OS9 COL4A1 MGST3 DOLPP1 GDAP2 YAP1 MRPL42 MAML1 SRPRA NCKAP5 UBFD1 DDX51 MAPK1 NEMP1 AIMP1 POU2F1 GAA CNNM3 CBX1 PLXNA1 POLR3D MFSD1 FANCB RUNDC1 HPS4 MRPS11 IER3 SLIRP PRKRA PTPN23 ZNF543 SPIN3 USP10 AKR1C2 CCNB1IP1 PPIB USP7 PKP3 SLC6A6 ZNF584 CPNE1 TAF12 RAB10 FOXA1 PRKCI RAVER1 ST7L PLXNA3 YY1 PDLIM7 SYNRG ACTR5 ABCC1 RPN2 PLAGL1 FKBP9 DLST CWC27 MTERF2 MAP7 IGSF8 CDC42BPA CDK16 IPO8 ALG2 NAA60 PPM1A TBL2 MBD1 RAC1 HSPG2 MRTFA PTBP3 MAGED1 ALKBH5 PIGY SUMF2 ZSCAN29 SNRPC CCNK PDCD7 MAP2K1 COX11 UBE2O SON XRCC3 SLC25A15 DCAF8L1 FBXO8 NDUFV2 SHISAL1 GCLC LARP4B ZFTRAF1 CTSC MRPL32 ZNF830 UBE3A ALKBH8 GLG1 EIF5 DAGLB PSMD2 DCUN1D5 ATG4C EEF1D ARHGEF7 ATG13 ASXL1 UCK2 SIK3 LNPEP FAM220A LEMD3 RAP1GAP2 EMP3 PRPS1 RAB3GAP1 LENG1 PCDH7 TGOLN2 IGF2R PRKD3 CP SMAD5 PALS2 TMEM131 SPTLC1 PROSER1 MAX USP25 MTFR1 SF3B2 PKD1 ECE1 SRP72 TSPAN6 PRRC2B ABHD16A WIPI2 DLG1 CUL3 BOD1 RAB22A SNRPN GNS MARS1 ZNF740 MOB3B PAIP2 ENTR1 LSM10 MTRF1 THAP1 RTN4IP1 RAB29 EGFL8 RCE1 SLC25A30 XRRA1 EPS8 MORC2 NUP62CL SLC2A6 ARIH1 SLPI NUDT5 RPL7A IQCB1 MKLN1 MOB1A ATF6B ERAL1 TAOK1 ZFP69B SWSAP1 PTP4A2 RBBP7 YWHAQ GTF2H1 TMX2 CTSA CTCF PRKCSH PCBP4 SLC25A19 SRRM2 FOXJ3 PBX1 PTRHD1 PODXL2 PNPLA6 PAPOLA WAC PGRMC2 PPIL3 IFT57 UBE2D3 PPT1 CORO1C ATF6 STT3A DAG1 AP4S1 DPP7 ZER1 QARS1 ARIH2 HAPSTR1 PIGO NME1 PIGG HERPUD1 GRN ZBTB21 XBP1 HYCC1 FRRS1 TAF4 FUT4 KLF2 NOP56 MESD PGRMC1 ATF2 POFUT1 GSK3B ZNF579 MRPL24 WASF2 LSM7 SLC15A4 TXNDC11 ALG8 SLC35E1 PEX2 GPRC5A SUGP1 ZNF613 MTA2 NUP50 DEDD ADA SCARB1 TGFBI MRPS2 VPS8 ARHGAP23 SUPT7L DCP1A NAA50 SIX2 NMT1 SCPEP1 PIP5K1A CCNG1 BET1 RNF146 CFLAR GGA3 PDIK1L SPIDR MFF SORT1 MRPL18 RPS8 NCSTN NCKAP1 FOXK1 P4HTM ARHGAP11A BMAL1 MBNL3 HMBS HDGFL3 PANX2 ZNF469 ZNF511 PABIR2 RPL22 KMT2B SMG8 COPS7B PTP4A1 RNF139 ERGIC3 MINPP1 EIF4G2 UBE2J2 DMAC2 CENPL TMEM161A HEG1 AHNAK COPS6 SLC38A5 STYX LIN54 SLF2 CREM IGBP1 TMEM243 STAC ARID1B MTMR14 ABCF3 ZRANB1 TMEM59 GRB2 NAGLU SAP30BP ASNSD1 VCL PPIE HDLBP UGGT1 AP5M1 ZNF184 PCSK9 TIGD2 ASF1A ATP6V1C1 TRAPPC6B HDGF DPH2 DDX23 POP5 WDR59 DNAJC21 CUL1 RBM18 LDB1 UBE2E3 CTBP2 RNF144B ZNF260 PBX3 HBS1L PRPSAP2 CPEB2 WDR26 MFAP3 CLCN6 RPS6KA3 SYPL1 ANKRD42 PKNOX1 RPGR MRPL9 CLSTN3 DMTF1 DYNLL1 DOK4 STARD7 YY2 RDH11 ENOX1 DSG2 SOCS4 PLXNB1 MYBL1 MSL2 SLC9B2 POLD2 VASP CNOT1 DIAPH1 DHCR24 BRD8 TOR1AIP1 FBXL3 TPMT SLC35A2 RAB5A SPRED1 PAK1 MTPN TSKU PRKACA FOLR1 ADM YME1L1 NPC1 CSE1L ARMC1 CD320 MFN2 LOXL2 RPLP1 GJA1 RAD17 SEMA3B SLC12A7 LENG8 GPR108 CYP51A1 PTPRJ POT1 DNAJB12 ADARB1 CTDSPL2 UBN1 PREB ANKRD28 KAT14 RBM41 CCDC80 CCDC50 SNX30 TBL1XR1 METTL4 APBB2 NPC2 GABPB1 PRCC CREBBP MPDU1 WWP1 ATP5F1B RHOBTB3 EWSR1 SLCO3A1 RPN1 SELENOS ARL6 TXNIP C3 ATG14 MSL3 MRPL45 RAB7A ERP29 CINP FAR1 CHST12 LMBRD1 OTUD7B ADAMTS5 IER2 YIPF4 LRRC47 RRAGB SLC25A46 SANBR CNST HOXA10 STK24 SDC4 PARP1 RNF217 GANAB UPP1 CRK MARK3 SIPA1L1 CLDN4 STN1 FTSJ1 COL7A1 MEF2D HPCAL1 CNOT8 HMGXB4 SMURF2 ADPRS ZNF317 NFKB1 ABCA2 FKBP5 WASF1 TTBK2 CNOT6 CHMP2B AKAP1 GRK2 USP39 GPBP1L1 NME7 NUP210 RSPRY1 CCDC88C USP37 ZSWIM6 MELK ZMPSTE24 COP1 HMGXB3 NEK4 CDKL1 GPR107 TCF19 PIGL TAB2 SP3 AGPAT4 PILRB ATP6AP1 TOP2B CCDC86 PPP4R2 MFN1 DNAJC16 SNRPG ESS2 SMAD4 SESN3 DDX59 GNAQ ACTL6A DERL2 MRPL58 GPAA1 WAPL USP38 ANP32B ATP6V0A1 P4HB EPB41L4B NAGPA MTIF2 FEM1B LMAN2 THTPA OXA1L DCAF6 GABPB2 TRIM44 RAB9A TAB3 SPIN1 MIB1 POLQ OCIAD2 PLEC SLC26A6 KIF5B ZNF420 LRPAP1 GPSM2 B4GALT2 TSG101 PRSS21 DVL3 NRM OSBP2 AMZ2 FXYD5 SETDB2 NME1-NME2 NID1 ELL2 MRPS18A BFAR HLA-G TFDP2 COPS5 EPHX1 MYDGF TXNDC5 ZNF263 ALG10 POLR3E ZNF860 LYN ATF1 GINM1 SPG21 TMEM101 SLC25A38 PPIP5K2 NUB1 QRSL1 PEX14 RTCA CDK8 BCAT1 FARSB UBE3B DNAJC7 PTDSS1 GIT1 MTX2 CRKL SLC12A6 SFT2D3 MBNL1 UNC93B1 PLPP2 SHOC2 GNB1 RPS15 PIH1D1 ATRAID FOXM1 TIPARP RARS2 ALYREF WDR74 HEXA SNX17 MED28 AP5Z1 EXO1 ERBIN PELP1 VRK3 BICRAL COL4A5 AP2M1 TBC1D14 CFH ZNF148 NGLY1 SORCS2 PIK3CB C12orf43 HLA-A ISG20L2 RB1CC1 TCTN3 EDNRB KDM5C MAEA AGPAT5 CALM1 SH3D19 NXT2 ASB7 CCDC91 CDYL ESCO1 MOGS ARF6 RALGAPB NFATC2IP GUSB NOP53 SQSTM1 COL4A6 LGALS3BP PABPN1 PRRC2C PLBD2 PLEKHA3 MICAL3 BECN1 ST7 PNMA1 SGSH DHCR7 STRAP MED26 ADGRE2 FYRD1 FKBPL SMIM30 UBAP1 IDUA CEP55 TTC13 PSME3 LAMA5 MORF4L2 GNAS RNF44 RPL27A ZNF724 COL27A1 OBSCN SELENOF YBX1 PGAM1 CCDC51 TIMM21 CERS5 EZR CSTF2 RAD51 VAC14 C5orf15 SLC2A1 MID2 TTLL5 MAN2B1 PELI1 HENMT1 CLPTM1 NARF SPEN PAFAH1B1 INPP4A PITPNC1 DDX27 RUNX3 BSG ABRAXAS2 HPS5 MREG FAM204A DDRGK1 GRIPAP1 TRAK2 PODXL MAPKAP1 USP1 GRPEL1 MARK2 GOLPH3 ARK2N CSNK1A1 PTPN11 CSNK1G3 RPS28 MARCHF5 AVPI1 LAMP1 PDIA3 MUC5AC RPL23A LAMC1 SLC16A1 POLR2F PPP2CB NCOR1 ATG4B ALG6 AIG1 PCNT NUCB1 ADNP MED13L TM9SF2 PCMTD2 SSR4 DENND11 ACTR2 CNNM4 ADAMTS1 LAMA3 PLEKHF2 TRMT61B TMEM131L OSTC GGA2 WDR44 ZNF419 FARS2 WNK1 TUBGCP3 PDGFRL HERPUD2 RPUSD4 MBNL2 DNAJC11 CIDEB LOC128031836 NSD3 MED19 RPS6KB1 SHLD3 RAF1 P3H1 OSBPL10 PRPF4 RNF149 DISP1 PPP2R5E CD68 ZBTB41 WDR82 KMT2A ZDHHC17 ZZZ3 CSDE1 TM9SF4 NBR1 RPS3 UBE2H RMND5A SEMA4C DDOST POM121 PIGK UBE2R2 DENND1A IDH3B HSD17B11 TRMT44 DNAJC17 PSMC4 C3orf62 LRRC8B

Column: elife-95846-supp1.xlsx-TE_e_padj_0_05-Unnamed_1
Genes (1176): ST7 FUT4 FEM1B PRIMPOL ZNF860 TNFSF9 ECE1 SMAD4 RDH11 EPB41L4B TAOK3 EMP3 AGFG1 PDIK1L ATP6V0A1 FBXO8 DNAJA3 PRKACA CDK8 DELE1 SRPRA ALG1 FOXA1 CCDC50 TPMT DEDD GRPEL1 SLC16A1 XRCC3 STAG1 EEF1G IGF2R QSOX1 TIMM23 C1R PPP2R5E SWSAP1 HLA-G SEC14L1 COX11 LAMP1 LAMA3 GJA1 RPL37 PLXNB1 TRMT44 SIPA1L1 SPEN UBE2J2 SNX5 PBX1 DNAJC7 MREG DNAJB12 GLA WWP1 CNOT1 CSNK1A1 ZBED11 DDX27 TSG101 LRRC61 GRK2 BRD8 SPR TAB2 PKP3 TTC17 YAP1 MRPS18A MTPN TOP2B FLAD1 PAIP2 NVL MTX2 CRTAP POP5 VAC14 ARIH1 CKAP4 PIGG RUNX3 RAD17 USF1 GPCPD1 ANKRD42 PDIA4 EIPR1 R3HDM1 GBA1 POR ADGRE5 SLC35A2 CUL1 RBBP7 GANAB WNK1 ANKRD28 NCSTN B4GALT2 PPP1R2 LMAN2L GTF2A2 LMBRD1 CPNE1 PLA2G15 METTL4 NSD3 WDR82 RNF217 PPP3CA SURF6 P3H1 DCAF8L1 ZFTRAF1 FXYD5 FOLR1 CLU PLTP TAPBP SLC2A1 FKBP11 ZNF543 ATF4 TMEM126A MRPS34 SPATS2 RAP1GAP2 GOLGB1 MARCHF5 DDOST DSP CORO1C NOMO2 TAF4 XRRA1 DYNC1H1 TSPAN6 PBX3 EIF3F RCN1 WIPI2 ZNF148 RPGR TMEM101 CTBP2 DHX38 WASF1 CRK ZNF263 DHX32 CLPTM1 CYLD GDAP2 DMAC2 PIGK WASF2 MTIF2 VASP GIT1 IGSF8 ATP6V1D ZFYVE16 TTC13 LMF2 COL7A1 RAB3GAP1 RPL23A NME1-NME2 EFNA5 FAR1 TFDP2 ESS2 PEX14 OSBPL10 TSPYL1 DDX51 RAB5A ERAL1 TSKU MESD GPAA1 ATG13 LRRFIP2 CDKL1 VGLL3 RNF4 HLA-A PIGL PLEKHA3 MARF1 FRRS1 SOCS4 SSR4 BTG1 ATG4B OS9 SLMAP MAPKAP1 DNAJC17 RB1CC1 NDUFV2 TOR1AIP1 MARK3 ZDHHC17 HIF1AN USP38 CERT1 EMC1 MUC1 MBNL3 MCU POLR3E SMIM30 ARHGEF7 MOK USP37 PARP1 GADD45GIP1 HERPUD2 LOXL2 SF3B2 RPS15 IER2 PHF10 SPIN3 SFT2D3 HLA-C PRPF38A RAB27A ADA PIGO ZNF469 NFATC2IP UBE2H PPTC7 ING1 MAP7 GTF2H1 MRTFA TBC1D14 ZMPSTE24 DIAPH1 SPOP CCNB1IP1 TXNDC5 TBC1D22B MAX RRAGB WDR59 ZRANB1 SNRPC HAPSTR1 NEK4 FKBPL TMEM161A HEXA GPC1 QRSL1 SELENOS PRRC2C FOXK1 PIK3CB ATP5F1B YBX1 UBE2D2 SMG8 POLR3D SERPINE1 GTF2I OCIAD2 DERL2 ADAMTSL4 RCE1 RIMKLB XBP1 TNFRSF10A HDGFL3 SOS1 ALG6 HSPG2 IPO11 ZSWIM6 CTSC ATP6AP1 DDIAS ARHGAP23 ECHS1 SYVN1 RUNDC1 PRKD3 SLC12A7 CPEB2 WDR44 ATG14 KCTD3 UBC MTRF1 PPIE FYN HEG1 CBX1 DCUN1D5 CCDC51 PODXL COPS6 PPP6R3 MFSD1 PSMD8 BFAR MSLN PEX2 FKBP10 SHISAL1 ARMC1 DENND11 ZCCHC3 PRPSAP2 GEMIN6 EGFL8 PREB GRIPAP1 ACTR5 MAN2B1 GFOD2 CNNM4 IGBP1 PGRMC2 CLSTN3 CALM2 TM9SF2 SMAD5 GABPB1 GLG1 PRPS1 MIB1 EIF3L MAN2B2 BCKDK SANBR AGPAT5 DLG1 SPIN1 COL18A1 CEP128 MTERF2 HLA-E CDYL WARS2 ASNSD1 MAGED1 ATG4C CEP104 CEP55 HSP90B1 MID2 SPG21 EIF4G2 KIF5B ENPP1 NID1 CHST12 TTLL5 COL4A5 IP6K1 HIPK1 TCTN3 SNX1 PPT1 PPP1R15A MTMR14 HMBS PELI1 OXA1L MED19 MOB3B MIA3 TRIM26 NOP56 STARD7 CSTF2 HYCC1 UBE3A VRK3 TAF12 DOLPP1 PAFAH1B1 AP5M1 TCP1 NAGPA ALKBH3 TMEM131L NFE2L1 MED18 ABLIM1 THTPA YIPF4 KAT14 TRIQK EWSR1 STAC INPP5K PIGT ARL6 SRRM2 IQCB1 IVNS1ABP CWC27 USP10 GAA GNB1 CP LSM14B SLCO3A1 YWHAQ PRELID1 KDM5C FANCB MRPS2 PBXIP1 MAPDA RIPK2 PRCC MAP3K2 PTP4A1 UCK2 RPN1 MTF2 AIMP1 FKBP15 TMEM97 MOSPD1 HPCAL1 INPP4A UBXN11 MTA2 PPP1CC BBX FARSB SUMF2 CINP PLPP2 MT-ATP8 RPL22 ZNF317 ERGIC3 RPS28 SNRPN GRB10 GPR108 TGFBI PPM1A NR2C2AP MDM2 SMURF2 RARA DYNLL1 ZNF260 XYLT2 CNOT6 ZNF830 ZER1 EMC6 RNF149 CCNK SLF2 PRKRA MRPL44 SQSTM1 MPDU1 MBNL2 TENM3 PGRMC1 UHRF2 SHLD3 PIH1D1 GNPTG MED13L RPUSD4 RHOBTB3 TRMU CD320 PREP ZNF174 SEMA4C ABCC1 SLC25A38 SRP72 SORCS2 UBE3C RMND5A RNF139 GSK3B PDCD7 MRPL45 PLEC ETV6 NUCB1 MBD1 FAF1 RAB23 MUC16 NXT2 PABPN1 AGRN GPSM2 MARK2 COL4A2 PPP2R2B CNOT7 SAP30BP ASF1A ALG8 P4HA2 ATRAID HMGXB3 ATP13A1 CREG1 COP1 SON TIGD2 METTL6 BSG RSRP1 RPS3 TMED10 TIMM21 TMEM59 FKBP5 STYX CTSA SLC25A25 NARF UBE2D3 DOK4 PRKCI PXDN FBF1 SMC1A PTPRU PABPC4L MAPKAPK5 TMEM245 MAP3K13 PLXNA1 USP7 ZBTB21 COPS5 PLEKHF2 OBSCN ABCF3 DDX59 DAGLB PPP3CB MEF2D USP39 SPRED1 SLC25A12 ENTR1 CLCN6 RALGAPB PSPH GPBP1L1 WDR26 CCDC91 CCNI TCF19 MSL2 IDH3B JADE1 AHNAK UBE2O EIF2S2 ZFP36 SCNM1 HDLBP ATF6B MELK DISP1 GPRC5A IFT57 ZNF419 ARL1 THAP1 ZNF623 SLPI ADM ZNF724 ITGB1BP1 TBL1X DENND1A SLC25A46 ARHGAP11A MOB1A NME1 MORF4L2 PDGFRL MARCHF6 ZNF740 BCL2L12 ELOA GABPB2 AP1AR EPHX1 ECI1 RRBP1 PLBD2 PAK1 C3 ADNP TAB3 RAD23B MRPL18 DCAF6 GULP1 LEMD3 ZBTB41 RPS8 GCLC ABHD16A NRM TGOLN2 ZNF613 USP1 MAP3K10 SIX2 TAF9 DLST ZC3H7B UBN1 ARIH2 OSBPL8 PIP5K1A ISG20L2 POU2F1 CCP110 STK24 MAP3K7 ADARB1 DMTF1 BOD1 TBPL1 YY1 SGSH ZNHIT2 PCSK9 UPP1 POFUT1 BET1 DR1 TRAPPC6B PPP2CA IPO8 RPS6KA3 ZNF579 NUP50 UNC93B1 RTN4IP1 SETDB2 GPR107 MRPL21 CDC42BPA RAB21 RNF146 SIN3B MUC5AC ERBIN DAG1 MSL3 TMBIM4 AGPAT4 SNX30 RTCA RPL17 NCOR1 ZZZ3 RAB7A IKZF5 ST7L KCNAB2 LRPAP1 CCNG1 SALL4 USP53 ANAPC13 ANAPC5 PLEKHA2 CCDC88C RBM18 ZNF420 MT-ND2 LSM10 TMEM243 PCNT SCARB1 EDNRB FARS2 KIAA1549 CTCF SLC35E1 PKNOX1 IFT46 EIF2A SLC25A15 POLQ MCTP1 PAN3 UBE2E1 EPS8 SLC9B2 KCTD6 CDK16 RPL7A MAPK6 PRRC2B COL5A1 GIGYF2 NMT1 MRPL32 IFTAP PITPNC1 SLC26A6 SIAH2 FAM204A PTDSS1 MTFR1 ACTR2 MINPP1 EXO1 PPIL3 PLXNA3 TPP1 SPTLC1 RPRD1A PCYOX1 SEMA3B SLC4A11 SLX9 PLOD1 SNX17 CRKL NCKAP1 AP4S1 RCOR1 RPL36A PIGB TBL2 ENOX2 PSME3 DCP1A NPC1 DDRGK1 MYBL1 MAP2K1 ZRSR2 NBR1 PILRB SELENOF CTDSPL2 OSTC RAC1 GNAQ HBS1L P4HB IFI30 CNNM3 STXBP5 ATF1 RBM41 LAMC1 TNKS DNAJC11 PROSER1 SEL1L EZR B3GALT6 NGLY1 RCBTB1 RLIM PTPA IBA57 MAN2A2 ZSCAN29 PNPLA6 IER3 USP46 BLTP3B NUP210 PKD1 ALG10 ZFP69B ARFIP2 MED28 MARS1 SP3 PNMA1 HDGF AKAP1 MRPL35 DMPK CUL3 JOSD1 MIMS1 SPAG7 PTRHD1 AMZ2 TXNIP SUPT7L ABCA2 PANX2 RPL11 MYDGF HLA-B LYN LRRC47 HENMT1 PRSS21 PSAP DHCR24 CNOT9 MT-CO2 IST1 IDUA PPP2CB EIF5 ANP32B TNIP1 PABIR2 RPLP1 AKR1C2 ENKD1 POLD2 DPH2 P4HTM RARS2 SLC6A6 MAPK1 CGGBP1 PTPRJ PLAGL1 SUPT20H KTN1 SHOC2 SYNRG FKBP9 KLHL29 MAPK9 TTBK2 ELL2 RNF14 CUL5 CPD CNST RNF41 RAB10 CCDC86 FAM91A1 FYRD1 RSPRY1 TRIM44 MKLN1 MFN2 MRPS11 TXNDC11 HSD17B11 TNPO3 C5orf15 GALR2 ABRAXAS2 MRPL51 MRPL42 BCAT1 ADPRS ZNF184 ASB7 RAB27B LDB1 ARK2N TIPARP SESN3 KMT5B HTRA1 PIGY HERPUD1 TALDO1 STT3A CHUK UBE2E3 ZWINT SLC2A6 SLC25A19 PRKCSH CNOT8 SGO1 COL4A1 GGA2 NEMP1 NOP53 DDX23 PIGW FAM220A ALKBH8 OTUD7B PSMD2 MRPL58 DHCR7 NCLN MED26 MAML1 PODXL2 C3orf62 UGGT1 TMEM52B PDIA3 UBE2R2 CD68 ALG3 SORT1 SLIRP MFN1 GGA3 CERS5 MT-ND6 DCLRE1A PDE6D FOXJ3 SYPL1 HOXA10 AIG1 MFF KLF2 CHMP2B RPS6KA5 RNF44 TM9SF4 RPS6KB1 ARF6 YY2 NOC2L NAA60 ADAMTS5 NUB1 CES1 PCDH7 AVPI1 INVS TUBGCP3 ATPAF2 RALGPS2 POLR2F RAB29 SLC25A30 VCL CFLAR CTSD ARL5A FTSJ1 CEP78 GRB2 ODC1 ACP2 RNF144B SSH1 CIDEB GNS VPS8 ATF6 KMT2A UBFD1 TBL1XR1 PTBP3 MT-ND3 HPS5 MRM3 CREM SAP30L SLC1A4 PTPN11 DNAJC16 UBAP1 LARP1 MRPL22 COPS7B PPP2R5A GABRA3 MRPL24 TTC5 FBXO21 SH3D19 ARHGEF12 PCBP4 CCDC80 SLC1A5 RFT1 LENG1 TIMP1 CD109 PGAM1 SLC15A4 SUGP1 DCAF16 GINM1 SPIDR APP STT3B HM13 PRPF4 DSG2 SDC4 NCKAP5 GOLPH3 ATP6V1C1 LARP4B ENOX1 C12orf43 CNN3 ABCC3 PPIB PIEZO1 RAB22A KLHDC3 AGA PPIP5K2 HPS4 MBNL1 ZNF511 CPSF2 APBB2 PTPN23 CALM1 AP5Z1 MICAL3 MORC2 MOGS GRN INTS4 FOXM1 RAB1A LAMA5 GPBP1 NPC2 ZNF672 OSBP2 HMGCR DEXI BMAL1 LUM LIN54 LSM7 DVL3 ERP29 RPN2 MEAF6 DDX55 FBXL3 RNF10 CELSR1 ADGRE2 ATF2 AP2M1 DPP7 NOMO1 KMT2B WAPL PAPOLA NFKB1 RPL13A ZNF584 STN1 RAB9A NAGLU COL4A6 QKI SIK3 MAEA ACTL6A RAF1 ITGA5 MRPS9 NAA50 PPP4R2 COL27A1 POLR3G BLCAP TMEM131 CENPL ASXL1 CARD8 LNPEP DYM LMAN2 TMEM160 ESCO1 CYP51A1 ARID1B TMX2 EEF1D NUDT5 DNAJC21 PIGU CWC15 POT1 QARS1 NME7 LRRC8B MKNK1 PDLIM7 GUSB MGST3 TEAD1 GNAS DPP8 ALG2 SNRPG MYO1E TAOK1 MCTS1 ZCRB1 ZNF146 NUP62CL POM121 ALKBH5 NDUFB11 LIPA PTP4A2 CSDE1 TRAK2 PRRC2A PSMC4 RAVER1 RAD51 CELSR3 CSE1L ZFAND5 PSMB5 CCDC107 NUP88 MRPS30 CREBBP MT-ND5 BICRAL MAP3K20 CFH SLC38A5 KCNK5 PCMTD2 UBE3B LGALS3BP RWDD2B LENG8 RPL27A ADAMTS1 CSNK1G3 HMGXB4 BECN1 LAMC3 QSOX2 FAM199X CLDN4 SLC12A6 ENG WAC USP25 MRPL9 EEF2 SCPEP1 WDR74 YME1L1 DDHD2 ALYREF MFAP3 TFPT STRAP PELP1 TRMT61B

Column: elife-95846-supp1.xlsx-TE_h_padj_0_05-Differential_translation_efficiency_in_eIF3dKD_only_significant_DTEGs_with_padjusted_0_05; elife-95846-supp1.xlsx-TE_h_padj_0_05-Unnamed_1; elife-95846-supp1.xlsx-TE_h_padj_0_05-Unnamed_21
Genes (21): PRKD3 ZRANB1 RNF10 MAPKAP1 USP38 RAB11FIP2 WAC MDM2 SNRPG MAPK6 IVNS1ABP WNK1 UBN1 PHF10 PRRC2A ATF4 RMND5A MARK3 XPO6 MUC2 ZNF146

Column: elife-95846-supp1.xlsx-MAPK_signaling_pathway_hsa04010-MAPK_signaling_pathway_genes_listed_in_KEGG_pathway_hsa04010_MAPK_signaling_pathway_-_Homo_sapiens_human; elife-95846-supp1.xlsx-MAPK_signaling_pathway_hsa04010-Unnamed_21
Genes (285): CACNA1A TRAF2 ARAF STK4 CDC25B PDGFB DUSP3 TNFRSF1A TEK MYD88 MAPK1 IRAK4 TGFA CSF1R MAX MKNK1 FGF1 HRAS SOS2 IL1RAP ELK4 EFNA2 MAPK11 MAP4K2 CHUK MAP4K4 PRKACA RAC2 HSPA1B IL1A BRAF IL1R1 CDC42 CACNA1S NFATC3 FGF8 PRKACB MAP2K4 MAP3K20 MAP3K3 RASGRP3 ARRB2 TRADD TAOK3 TGFBR2 ELK1 DUSP9 GRB2 CRK PPP3R2 NRAS DUSP2 ATF2 CACNG2 LAMTOR3 PLA2G4A CD14 FASLG HSPA8 RASGRP4 FLNB CACNG6 MAP3K4 TNF VEGFD CSF1 PRKACG MAPK12 KITLG NGFR CACNA2D3 NTRK2 DUSP8 DUSP1 VEGFB AKT2 RELB MAP2K3 MEF2C MAP2K6 FLT3LG DUSP7 EGF PPP3R1 TAOK1 MAP2K2 RPS6KA3 FGF18 RAP1B GADD45A ANGPT4 PDGFD HSPA6 FGF5 NGF FGF22 SOS1 PLA2G4F PRKCA FGF2 MAP3K6 PLA2G4B PDGFRB IGF1R CACNA1E DUSP6 GNG12 TP53 RAP1A MAPK3 GADD45G NR4A1 CACNG8 FOS FGF6 NTRK1 CACNB4 RASGRP2 FAS MAPKAPK3 FLT3 PAK2 RPS6KA2 RASGRP1 CRKL MAP2K5 ERBB2 MAP3K5 RRAS FLT4 MECOM PDGFC FGFR2 HSPA1L MET CACNA1H PAK1 PRKCB MAPK8 SRF FLNA FGF16 DUSP4 ANGPT1 MAPKAPK2 DUSP5 VEGFA JUN CACNA1G CACNA2D4 MAP3K7 EPHA2 NFATC1 CASP3 EGFR CACNG1 MAP3K2 EFNA4 MAPK8IP3 TGFB1 MAPT RASA1 HSPA2 RAC3 DAXX PPP3CB DUSP10 PLA2G4D MAP3K14 RAPGEF2 PPP3CC IGF2 IKBKB TAB1 MAP3K12 KIT PRKCG MAPKAPK5 CACNA1I MAP3K13 EFNA3 EFNA5 NF1 RPS6KA6 MAPK9 CACNB3 TGFB3 PTPN7 FGF23 PGF CACNA2D2 INSR RPS6KA4 NTF3 VEGFC EFNA1 MAP4K1 PDGFA DUSP16 CACNB2 GADD45B STMN1 AKT3 MAP3K11 NFKB2 NTF4 CACNA1C FGFR4 JUND FLNC AREG EREG CACNA1D STK3 INS CACNA2D1 RPS6KA5 PLA2G4E RPS6KA1 ERBB3 MAPK13 RRAS2 MAP4K3 RASGRF2 RASA2 CACNG4 CACNG3 PPP3CA CACNA1B NLK KRAS IKBKG PPP5C MRAS MYC BDNF CACNA1F IRAK1 CACNG5 TAOK2 TAB2 GNA12 PPM1A PPM1B PTPN5 HSPA1A MAP2K1 FGF7 MAPK14 FGF19 PTPRR MAPK8IP1 TGFBR1 DDIT3 CACNB1 PLA2G4C FGF17 FGFR3 ANGPT2 FGF20 RASGRF1 RAC1 ERBB4 MAP3K8 RELA ECSIT MAPK8IP2 FGF9 NFKB1 ARRB1 RAF1 ATF4 AKT1 MAP3K1 FGFR1 IL1B TGFB2 MAP2K7 MKNK2 MAPK10 FLT1 MAPK7 HSPB1 TRAF6 FGF4

Column: elife-95846-supp1.xlsx-MAPK_signaling_pathway_hsa04010-Unnamed_1
Genes (279): FGFR2 CACNA1D PGF NTRK1 PLA2G4B CDC42 RASGRP2 FGF6 TAOK3 PDGFA MAP2K7 MAP3K7 PAK2 IL1A FGF5 GADD45B CRK FGFR1 PPM1A MET MAP2K3 MYD88 FGF2 DUSP5 IGF2 ARRB2 DUSP2 MAP3K14 RASA2 TGFB1 CACNA2D2 PLA2G4C JUN HSPA1L RAC1 MAP3K12 TNFRSF1A CACNG6 VEGFB TAB2 INS STK4 CACNG1 FGF18 IRAK1 PTPRR PPP3CC MAPK7 DDIT3 NF1 PLA2G4A PPP3CB NGF MAPKAPK3 HSPA1B NLK PRKCA IL1R1 PAK1 RAC3 FOS AKT3 MAP4K4 TP53 PRKACG NFATC3 MAPK10 FASLG PDGFRB CASP3 MAP3K3 NGFR FAS EPHA2 RPS6KA6 INSR CACNA2D1 TAOK2 HRAS CACNB3 HSPA1A EFNA5 CRKL KITLG AREG EGF RAPGEF2 CACNA1I MAP4K2 CACNG4 EFNA4 RRAS2 MAPK13 PTPN5 RASGRP1 ECSIT NTF4 SOS2 CACNA1H IL1B MAPK8 STMN1 TGFB2 CACNA1A MAP3K5 FGFR4 BDNF GADD45G MAP3K6 PDGFD MKNK1 DUSP8 FLT1 FGF23 FGF1 PLA2G4F RELB FLT3 DAXX MAP3K20 MAPK8IP1 DUSP9 DUSP10 CACNG3 NTRK2 PPP3R2 TEK GRB2 NR4A1 VEGFC CSF1R FGF22 TNF CACNA1G MAP2K5 ATF2 HSPA2 FLNC MAPK11 NFKB2 FGF8 MAX DUSP16 CACNA1E CACNG5 ARAF GNG12 MAPK8IP3 RRAS FLNA IL1RAP CACNA1C FGF17 MEF2C KRAS MKNK2 MAP3K8 RASGRF1 AKT2 MAP3K11 RAC2 MYC RPS6KA5 CACNB2 MAPKAPK2 MAP3K13 IKBKB EREG ERBB3 LAMTOR3 MAPKAPK5 CACNA2D3 BRAF SOS1 PDGFB EGFR CACNB4 MAP3K2 TGFBR2 RPS6KA4 EFNA1 FGF4 FLNB CACNG8 PRKCB MAPK8IP2 TAB1 CACNA2D4 CACNG2 MRAS NFKB1 MAP2K6 FGF20 IGF1R TRAF2 PDGFC CDC25B CHUK PRKACB RASGRP4 CD14 KIT EFNA2 VEGFD NRAS DUSP1 NFATC1 MAPT MAPK14 MAP3K4 MAP2K4 MAP4K3 CSF1 TAOK1 DUSP3 RASA1 MAPK9 NTF3 RPS6KA2 FLT3LG MECOM CACNA1B HSPA8 PPP3CA DUSP6 FGFR3 CACNA1F ANGPT2 PRKCG ELK4 TGFBR1 MAP2K2 RAP1B MAPK12 TGFA ERBB2 JUND EFNA3 CACNB1 HSPB1 IKBKG RELA RASGRP3 FGF7 SRF DUSP7 ATF4 PPM1B TRAF6 ELK1 FLT4 RASGRF2 IRAK4 GADD45A CACNA1S TGFB3 FGF16 GNA12 PTPN7 FGF19 ERBB4 VEGFA ARRB1 AKT1 ANGPT1 PRKACA PLA2G4D ANGPT4 STK3 FGF9 PPP5C MAP3K1 HSPA6 DUSP4 RAP1A TRADD PLA2G4E MAP4K1 PPP3R1

Column: elife-95846-supp1.xlsx-ABC_transporters_hsa02010-ABC_transporters_genes_listed_in_KEGG_pathway_hsa02010_ABC_Transporters; elife-95846-supp1.xlsx-ABC_transporters_hsa02010-Unnamed_1; elife-95846-supp1.xlsx-ABC_transporters_hsa02010-Unnamed_21
Genes (44): ABCA13 ABCG5 ABCB9 ABCB5 ABCC5 TAP2 ABCA7 ABCC2 ABCB6 ABCA12 ABCD3 ABCA4 ABCB10 ABCC6 ABCB4 ABCA2 ABCA10 ABCD2 ABCD1 ABCA3 ABCA6 ABCG4 ABCC12 ABCD4 ABCG2 ABCB7 ABCC3 ABCG1 ABCB11 ABCA8 ABCC10 ABCA9 ABCB1 ABCC4 ABCC8 DEFB1 ABCB8 ABCC11 ABCC1 CFTR ABCC9 TAP1 ABCA5 ABCA1

Column: elife-95846-supp1.xlsx-Cytoplasmic_RPs-Unnamed_1; elife-95846-supp1.xlsx-Cytoplasmic_RPs-Unnamed_21
Genes (89): RPL10L RPL19 RPS7 RPS12 RPSA RPS3 RPL36 RPS15A RPL28 RPL23A RPL36A RPL37 RPLP1 RPL26L1 RPS15 RPL36AL RPS23 UBA52 RPS27L RPS18 RPL10A RPS28 RPS11 RPS3A RPL13A RPS9 RPL5 RPL21 RPL14 RPS13 RPL8 RPS21 RPL7A RPL18 RPL26 RPL39L RPL32 RPS8 RPL27 RPL39 RPL24 RPL4 RPL18A RPL6 RPL31 RPL30 RPLP2 RPL3 RPL12 RPS16 RPS5 RPL15 RPL13 RPL38 RPS4X RPS14 FAU RPLP0 RPL3L RPS2 RPL23 RPL17 RPL22L1 RPS17 RPS6 RPL7L1 RPS20 RPL7 RPS4Y2 RPL9 RPL22 RPS27A RPS10 RPS29 RPS27 RPS19 RPL35 RPS24 RPL37A RPL10 RPL34 RPL11 RPL29 RPS4Y1 RPL41 RPS25 RPL35A RPS26 RPL27A

Column: elife-95846-supp1.xlsx-Mitochondrial_RPs-Unnamed_1; elife-95846-supp1.xlsx-Mitochondrial_RPs-Unnamed_21
Genes (77): MRPL4 MRPS2 MRPL39 MRPS24 MRPL10 MRPL32 MRPL35 MRPL18 DAP3 MRPL11 MRPS27 MRPS11 MRPS5 MRPL20 MRPS18A MRPL40 MRPL38 MRPL41 MRPL49 MRPS35 MRPL57 MRPS7 MRPS28 MRPL12 MRPL50 MRPL9 MRPL13 MRPS12 MRPL22 MRPS6 MRPS18C MRPL36 MRPS18B MRPS26 MRPL3 MRPS33 MRPS22 MRPS9 MRPS10 MRPL33 MRPL43 MRPL45 MRPL58 MRPL53 MRPS34 MRPL2 MRPL24 MRPL16 MRPS15 KGD4 MRPL1 MRPL14 MRPL51 MRPS31 MRPS30 MRPL15 MRPL54 MRPL17 MRPL52 MRPL28 MRPL34 MRPS23 MRPS25 MRPS14 MRPL44 MRPL48 MRPL55 MRPL21 MRPL23 MRPS21 MRPL27 MRPS16 MRPL19 MRPL42 MRPL47 MRPL46 MRPL37

Column: elife-95846-supp1.xlsx-TOP_mRNAs-97_TOP_mRNAs_as_listed_in_Philippe_et_al_2020; elife-95846-supp1.xlsx-TOP_mRNAs-Unnamed_1; elife-95846-supp1.xlsx-TOP_mRNAs-Unnamed_21
Genes (97): RPS12 RPL17 RPL19 EIF3F RPL32 RPL3L RPS8 RPL7A RPL13A RPS25 RPS3 RPL3 RPL22 RPL38 RPS11 RPL36A RPS28 RPS9 RPS27 RPL12 RPS18 EEF1A1 RPLP1 RPL30 RPL28 RPL13 EEF1G RPS17 RPL18A RPS29 RPL21 RPL18 EEF2 RPS4X RPL5 RPS3A HNRNPA1 RPS15A RPL31 EEF1B2 EIF3H RPS10 TPT1 PABPC1 RPL37A RPL34 EIF4B NAP1L1 VIM RPSA RPL37 RPL41 RPLP2 RPL35 RPS21 RPL7 RPL4 RPL29 RPL39 RPL35A RPS27A RPS20 EEF1D RPL6 RPL26 RPS13 RPL36 RPL15 RPL23A RACK1 RPL8 RPS7 RPL9 RPL10A RPL24 RPL14 RPS23 RPS4Y1 RPS2 RPS16 RPS4Y2 RPS19 FAU RPS6 RPL27 RPS5 RPL10 RPL23 RPS14 RPL11 RPLP0 EIF3A RPS26 RPS15 RPS24 EIF3E RPL27A

Column: elife-95846-supp1.xlsx-FP_h_padj_0_05-Unfiltered_results_for_all_datasets; elife-95846-supp1.xlsx-FP_h_padj_0_05-Unnamed_1; elife-95846-supp1.xlsx-FP_h_padj_0_05-Unnamed_21
Genes (147): RMND5A PLOD3 OSBPL9 SLC29A2 GCA GMCL1 AGPAT4 ABHD5 DCAF8L1 RNF10 MCIDAS COL4A2 CDC23 MARCHF8 ARHGEF12 GADD45GIP1 CCNG2 SEC61B DNLZ CLCN2 HOXA10 SLC25A19 DDRGK1 GRK5 PAK1 CREBL2 DOCK5 PRRC2A C1orf122 SOS2 PODXL2 JUN IQGAP1 GLP2R FOXE1 ALG12 GLCCI1 PTK2 ATG13 TTC9C AKR1C1 PIP4K2A PIK3CB SNRPG HR MAPKAP1 SNAPC2 ZIC5 RAF1 ZNF410 CREBZF POGK GDF11 DUSP11 PARP3 SERF2 TCTN3 SPAG7 NCOA6 HPS3 EFCAB14 SMURF2 USF3 PPP1R15A ADAMTSL4 PGGT1B UBE2M ENG ZBTB38 SAV1 ZCCHC3 PRSS53 RRS1 CETN3 CABLES1 EFR3B MAP3K3 TAB3 S100A2 ENTR1 OLFM1 CTDSP2 WWP1 EEIG1 WNK1 SMOX HOXA11 CCDC88C NR2C2AP LMO7 SEPTIN9 C8orf33 CCDC9B GTPBP3 TXN SEC24D TGFBR3L PLEKHA3 EIF5 S100P PCSK9 KAT14 RAB11FIP2 CREB3L3 NDUFA12 PDCD4 C4BPB HBP1 SOX4 ZNF316 SLC25A25 INPP5K JOSD1 NGRN WAC PRR13 SEC14L2 RALGPS2 ZNF783 HOXB6 KIAA0232 MBTPS1 COL4A1 NCR3LG1 MAP3K21 TRIM7 MEAK7 APTX UBE2H SLC43A3 USP53 PPP6R2 DMPK EIF3H IL12RB2 MDM2 SERPINB5 NOP56 EIF4EBP2 CLIP4 CALM2 ZNF469 SLC35E4 PIP5K1A HOMER1 SLC66A1 TES

Column: elife-95846-supp3.docx-2-Antibody
Genes (18): GRB2 GAPDH RPL13A AKT1 RPS6KA1 SOS1 RPL26 RPS2 RPLP1 RPS3 JUN MAP2K1 RPS9 ATF4 RPS6KA3 PAK1 ZHX2 MDM2
